Gene lists read by software from the paper's tables and supplementary files (Rummagene). Names were converted to human gene symbols, whatever the organism studied; row order is not kept.

Genes (9): CYFIP2 ITGA4 LRP1 MAP1B MICAL2 MYOCD NPHP3 PDLIM5 XIRP2
Column: ADVS-12-2414455-s001.pdf-10-Unnamed_0

Genes (6): ADPRHL1 DVL3 KDM6B NOX4 RYR2 ZMIZ1
Column: ADVS-12-2414455-s001.pdf-10-ARID1A

Paper: PMC12140343
